Gene lists read by software from the paper's tables and supplementary files (Rummagene). Names were converted to human gene symbols, whatever the organism studied; row order is not kept.

Genes (5): C5, C4A, C6, C2, C3
Column: rehab-v12-e78091-s001.docx-0-Level_of_SCI

Paper: PMC12490736
